Paper: PMC8016853
Gene lists read by software from the paper's tables and supplementary files (Rummagene). Names were converted to human gene symbols, whatever the organism studied; row order is not kept.

Column: 41598_2021_Article_86802.nxml--Protein_coding_genes_overlapping_LD_range
Caption: We identified **1**  Summary of GWS associations for SNPs identified as contributing to both ADHD and MDDSORCS3MRPS30DCCDUSP6 POC1BAMIGO3 AMT APEH BSN C3orf62 C3orf84 CAMKV CCDC36 CCDC71 CDHR4 DAG1 FAM212A GMPPB GPX1 IP6K1 KLHDC8B MST1 NICN1 RHOA RNF123 RP11-3B7.1 TCTA TRAIP UBA7 USP4SEMA6DFOLH1 OR4A47 OR4B1 OR4C3 OR4C5 OR4S1 OR4X1 OR4X2 TRIM49B TRIM64CFAM172A
Genes (5): ARB2A, DCC, MRPS30, SEMA6D, SORCS3
